Paper: PMC9492672 (part 32 of 35)
Gene lists read by software from the paper's tables and supplementary files (Rummagene). Names were converted to human gene symbols, whatever the organism studied; row order is not kept.

Column: 41467_2022_33140_MOESM7_ESM.xlsx-322320_3_data_set_6842451_rh6lh-OLI_tx_gene
Caption: Based on manually curated information in the Ingenuity Pathway Analysis (IPA) database (Supplementary Data **4**)  Supplementary Data 4
Genes (63): ADNP, ARID5B, ATF4, BAZ2B, BCL6, BPTF, CREB5, CREBL2, CUX1, CXXC4, DRAP1, EGR4, ELF2, ERF, ETV5, FOS, FOXO1, HMG20A, HSF5, KCNIP3, KLF10, KLF3, KLF9, L3MBTL3, MEF2A, NCOA1, NKX6-2, NPAS2, NR1D2, NR1H2, NR2E1, NR2F1, NR2F2, NRF1, PEG3, RFX2, SALL1, SALL2, SATB1, SCRT1, SETDB2, SON, SOX10, SREBF1, SREBF2, TEF, THRA, THRB, TRPS1, USF2, ZBED5, ZBTB11, ZBTB18, ZBTB38, ZNF12, ZNF32, ZNF358, ZNF385A, ZNF428, ZNF462, ZNF503, ZNF516, ZNF84

Column: 41467_2022_33140_MOESM7_ESM.xlsx-322320_3_data_set_6842451_rh6lh-AST_gene
Caption: Based on manually curated information in the Ingenuity Pathway Analysis (IPA) database (Supplementary Data **4**)  Supplementary Data 4
Genes (95): ABLIM3, ACTN1, ADAMTSL1, AFF3, AHNAK, ALDH1L1, ALK, AOX1, AQP4, BCAS1, BNC2, BRINP2, CA8, CACNA1A, CADM2, CBLN1, CCBE1, CD38, CEMIP, CHRDL1, CIT, CLSTN2, COL23A1, CRB1, CSMD1, CSPG5, CYP26B1, DAO, DCC, DOK6, DSCAM, DTX4, EFNA5, ENPP6, EYA4, FREM1, FRMD5, GALNTL6, GFAP, GLI3, GMPR, GUCY1A1, HECW2, HS3ST3A1, IGFBP2, IRAK3, ITGB4, ITPR1, KCND3, KIFC3, LAMA2, LAMA3, LHFPL6, LHX2, ME1, MID1, MKX, MOXD1, MYOF, NALF1, NAV3, NELL1, NHS, NOS1AP, OLFM2, OPCML, OSBPL3, PAX3, PCDH15, PCP2, PDE7B, PDZRN4, PEX5L, PHACTR1, RYR2, RYR3, SEC24D, SEMA3A, SEMA5A, SHROOM3, SLC1A2, SLC1A3, SLC1A6, SLC22A3, SND1, STEAP3, STXBP5L, SULF1, SYNPO2, TAFA1, TMEM132C, TRPM6, ZIC1, ZIC4, ZNF385B

Column: 41467_2022_33140_MOESM7_ESM.xlsx-322320_3_data_set_6842451_rh6lh-AST_pattern_gene
Caption: Based on manually curated information in the Ingenuity Pathway Analysis (IPA) database (Supplementary Data **4**)  Supplementary Data 4
Genes (19): DLX1, DLX5, EMX1, EN1, EN2, FEZF2, FOXG1, GBX2, HOXA1, HOXA2, HOXA3, HOXA4, HOXB6, HOXB7, LHX9, OTX2, SHH, SIX3, WNT3

Column: 41467_2022_33140_MOESM7_ESM.xlsx-322320_3_data_set_6842451_rh6lh-VAS_gene
Caption: Based on manually curated information in the Ingenuity Pathway Analysis (IPA) database (Supplementary Data **4**)  Supplementary Data 4
Genes (92): ACTA2, ADGRG6, ANO2, ARMC3, ATP10A, ATP1A1, ATP1B1, ATP2B2, C7, CAMK2A, CARD11, CDH1, CEMIP, CFAP299, CFTR, CNTNAP2, COL12A1, COL13A1, COL24A1, CPM, DCN, DIAPH3, DNAH11, DNAH6, DNAH9, DOCK8, EEF1A2, EXT1, FBLN5, FCN3, FGF13, FLT1, GPC5, GPC6, GRM7, GRM8, HYDIN, IL1R1, ITGA8, JAM2, KCNAB1, KCNK2, KCNMA1, KIRREL3, LAMA1, LAMA2, LAMA3, LDB3, LEPR, LRP1B, LRRIQ1, MAPK4, MYH11, MYO1B, MYOCD, MYOM1, NKAIN2, NOS1, NOTCH3, PDE6A, PDGFRA, PDGFRB, PGM5, PLCG2, PRKAG2, PRKCA, PTPN13, RANBP3L, RGS4, RGS5, RORA, SDK1, SLC13A3, SLC13A4, SLC1A3, SLC22A8, SLC47A1, SLC4A4, SLC6A13, SLC7A11, SLIT3, SNAP25, SPTLC3, SRPX2, STXBP1, SYT1, TBC1D4, TMEM232, TRPM3, TSPAN5, UNC5C, WFDC1

Column: 41467_2022_33140_MOESM7_ESM.xlsx-322320_3_data_set_6842451_rh6lh-NEU_gene
Caption: Based on manually curated information in the Ingenuity Pathway Analysis (IPA) database (Supplementary Data **4**)  Supplementary Data 4
Genes (194): ABCA12, ABTB3, ADAM10, ADAM2, ADAMTS17, ADAMTS7, ADAMTSL1, ADARB2, AFAP1L1, ANTXR2, AP1S3, APOE, ARSJ, ART3, ATP10A, ATP1A4, BMP5, BTC, C1QL3, C1orf115, CA10, CACNA1A, CADPS2, CALB1, CALCRL, CASZ1, CBLN1, CCDC141, CD36, CHRFAM7A, CHRNA5, CLMN, CMTM7, CMTM8, CNTN5, COBL, CORIN, CPLX3, CPNE2, CRABP1, CTSC, CXCL14, CYP2J2, DAPK2, DDR2, DPP10, DPP4, DRD3, DUSP10, EBF1, EBF2, EBF3, EDNRA, EDNRB, EOMES, EPHA6, EPHA8, ERBB4, ESPN, FAP, FAT2, FEZF2, FREM1, FRMD7, FSHR, GABRA6, GABRR2, GAD1, GAD2, GADL1, GATA3, GPR156, GRAMD1C, GRM2, HHIP, HIP1, HPGD, IGSF10, IL12RB1, IL20RA, INPP5D, IRAG1, ITGA4, ITGA9, KCNQ4, KDR, KIAA2012, KLF5, LAMP5, LDLRAP1, LHFPL2, LHX6, LHX9, LMO1, LPL, LRP2, LRRC38, LRRC7, LSP1, LTBP2, LTK, MALRD1, MDGA1, MEGF10, MET, MORN5, NHS, NKX2-1, NPSR1, NPY, NR2F2, NRG1, NRG3, NXPH4, OLFML2B, OTOGL, P4HA3, PALMD, PAX5, PAX6, PCP2, PDE1A, PDZD2, PDZK1, PDZRN4, PHLDB2, PIEZO2, PKIB, PLSCR5, POSTN, POU3F1, PPEF1, PPP1R17, PRKCD, PRKCQ, PROM1, PTGER3, PTGFRN, PTHLH, PTPN14, PVALB, QKI, RBMS3, ROBO2, RORB, S100A16, SATB2, SGCG, SGK1, SHISAL1, SLC17A7, SLC17A8, SLC1A3, SLC22A3, SLC38A11, SLC47A1, SLC6A5, SLC7A11, SMOC2, SNCG, SNTG2, SOX6, SPARC, SST, STAC, SULF1, SYK, SYNPR, TDRD9, TEX15, TFAP2D, TGFB2, TGFBR2, THEMIS, TIMP3, TINAG, TLL2, TMEM244, TNC, TRHR, TRIM67, TRPM8, TSHZ2, TYR, VANGL1, VCAN, VEGFC, VGLL3, VIP, WDR49, ZIC1, ZIC4, ZNF385D, ZNF521

Column: 41467_2022_33140_MOESM7_ESM.xlsx-322320_3_data_set_6842451_rh6lh-MHCII
Caption: Based on manually curated information in the Ingenuity Pathway Analysis (IPA) database (Supplementary Data **4**)  Supplementary Data 4
Genes (16): HLA-DMA, HLA-DMB, HLA-DOA, HLA-DOB, HLA-DPA1, HLA-DPB1, HLA-DQA1, HLA-DQA2, HLA-DQB1, HLA-DQB2, HLA-DQB3, HLA-DRA, HLA-DRB1, HLA-DRB3, HLA-DRB4, HLA-DRB5

Column: 41467_2022_33140_MOESM7_ESM.xlsx-322320_3_data_set_6842451_rh6lh-scavenger_receptor
Caption: Based on manually curated information in the Ingenuity Pathway Analysis (IPA) database (Supplementary Data **4**)  Supplementary Data 4
Genes (27): AGER, CD14, CD163, CD163L1, CD207, CD209, CD36, CD68, CLEC7A, COLEC12, CXCL16, LY75, MARCO, MEGF10, MRC1, MSR1, OLR1, SCARA3, SCARA5, SCARB1, SCARB2, SCARF1, SCARF2, SSC4D, SSC5D, STAB1, STAB2

Column: 41467_2022_33140_MOESM7_ESM.xlsx-322320_3_data_set_6842451_rh6lh-S_genes
Caption: Based on manually curated information in the Ingenuity Pathway Analysis (IPA) database (Supplementary Data **4**)  Supplementary Data 4
Genes (43): ATAD2, BLM, CASP8AP2, CCNE2, CDC45, CDC6, CDCA7, CENPU, CHAF1B, CLSPN, DSCC1, DTL, E2F8, EXO1, FEN1, GINS2, GMNN, HELLS, MCM4, MCM5, MCM6, MCM7, MRPL36, MSH2, NASP, PCNA, POLA1, POLD3, POLR1B, PRIM1, RAD51, RAD51AP1, RFC2, RRM1, RRM2, SLBP, TIPIN, TYMS, UBR7, UHRF1, UNG, USP1, WDR76

Column: 41467_2022_33140_MOESM7_ESM.xlsx-322320_3_data_set_6842451_rh6lh-G2M_gene
Caption: Based on manually curated information in the Ingenuity Pathway Analysis (IPA) database (Supplementary Data **4**)  Supplementary Data 4
Genes (54): ANLN, ANP32E, AURKA, AURKB, BIRC5, BUB1, CBX5, CCNB2, CDC20, CDC25C, CDCA2, CDCA3, CDCA8, CDK1, CENPA, CENPE, CENPF, CKAP2, CKAP2L, CKAP5, CKS1B, CKS2, CTCF, DLGAP5, ECT2, G2E3, GAS2L3, GTSE1, HJURP, HMGB2, HMMR, JPT1, KIF11, KIF20B, KIF23, KIF2C, LBR, MKI67, NCAPD2, NDC80, NEK2, NUF2, NUSAP1, PIMREG, PSRC1, RANGAP1, SMC4, TACC3, TMPO, TOP2A, TPX2, TTK, TUBB4B, UBE2C

Column: 41467_2022_33140_MOESM7_ESM.xlsx-322320_3_data_set_6842451_rh6lh-G0G1_gene
Caption: Based on manually curated information in the Ingenuity Pathway Analysis (IPA) database (Supplementary Data **4**)  Supplementary Data 4
Genes (31): AHNAK2, ANKRD1, ARID5B, BEX1, C6orf15, CCL2, CCN1, CCN2, CCNA2, CCNB1, CCND1, CCNE2, CITED2, CMTM7, DLG1, EDN1, GJB2, GPM6B, IGFBP3, IGFBP5, MAP3K7CL, PLAU, PLK2, PRCP, PTN, S100B, SAT1, SCRG1, SOX4, TPST2, UGCG

Column: 41467_2022_33140_MOESM7_ESM.xlsx-322320_3_data_set_6842451_rh6lh-Alzheimer_disease_or_frontotemporal_dementia
Caption: Based on manually curated information in the Ingenuity Pathway Analysis (IPA) database (Supplementary Data **4**)  Supplementary Data 4
Genes (632): A2M, ABAT, ABCA1, ABCA2, ABCA7, ABI3, ACE, ACHE, ACLY, ACTA2, ADAM10, ADAM12, ADGRD1, ADGRL1, ADGRL2, ADRA1A, ADRA1B, ADRA1D, ADRA2A, ADRA2B, ADRA2C, ADRB1, ADRB2, AFM, AGER, AGRN, AGT, AIFM1, ALB, ALDH1L1, ALDH5A1, ALG2, ALOX15, AMPH, ANKRD34A, APBB1, APBB2, APBB3, APLP2, APOA1, APOA2, APOA4, APOBEC1, APOC2, APOD, APOE, APP, AR, ARC, ARG1, ARMC2, ARNT, ARNT2, ASB2, ATAD2, ATF4, ATP1A1, ATP1A4, ATP1B1, ATP8A1, ATXN1, B4GAT1, BACE1, BAG1, BAX, BCHE, BCL2, BCL2L1, BCL2L11, BDNF, BECN1, BGN, BMP6, BRCA1, C1R, C3, C5, C7, C9, C9orf72, CACNB2, CADPS2, CALB1, CALHM1, CAMK2A, CAMK2B, CANX, CAPN1, CASP1, CASP2, CASP3, CASP4, CASP6, CASP7, CASP8, CASP9, CAV1, CCL27, CCNB1, CD14, CD2AP, CD33, CD36, CD68, CD74, CDC42EP3, CDK1, CDK2, CDK4, CDK5, CDK5R1, CDKN2A, CEMIP2, CETP, CFAP45, CFL1, CH25H, CHAT, CHI3L1, CHI3L2, CHL1, CHMP2B, CHRM1, CHRM2, CHRM3, CHRM4, CHRM5, CHRNA1, CHRNA10, CHRNA2, CHRNA3, CHRNA4, CHRNA5, CHRNA6, CHRNA9, CHRNB1, CHRNB2, CHRNB3, CHRNB4, CHRND, CHRNE, CHRNG, CIITA, CLEC3B, CLU, CLUH, CNKSR1, CNKSR2, CNKSR3, CNN1, CNP, COCH, COL25A1, CRABP1, CSF1R, CST3, CTNNA3, CTSB, CTSD, CTSS, CXCL10, CXCL12, CXCL16, CXCL8, CXCR4, CYP11A1, CYP39A1, CYP3A4, CYP46A1, CYP7B1, DCD, DCN, DCX, DDC, DDX46, DDX60L, DHCR24, DHCR7, DHX9, DICER1, DLGAP2, DLL1, DNAAF8, DNM1L, DOK5, DPYSL2, DRD1, DRD2, DRD3, DRD4, DRD5, DTNA, DYRK1A, DYSF, EEF2, EEF2K, EIF2A, EIF2AK2, EIF2AK3, EIF2S1, EIF4EBP1, EPHA1, EPHA4, ESR1, ESR2, ETS2, F12, F3, FAAH, FAM3C, FDFT1, FEM1A, FGF2, FGFR3, FH, FIS1, FMN2, FNDC5, FOLH1, FOXO3, FRMD4B, FRRS1, FSHB, G3BP1, GAB2, GABBR2, GABRA1, GABRA2, GABRA3, GABRA4, GABRA5, GABRA6, GABRB1, GABRB2, GABRB3, GABRD, GABRE, GABRG2, GABRP, GAD2, GAP43, GAPVD1, GAS7, GC, GDNF, GFAP, GGA1, GGA3, GGPS1, GLRB, GLRX, GM2A, GNPAT, GNRHR, GRIA2, GRIA3, GRIA4, GRIN1, GRIN2A, GRIN2B, GRIN2C, GRIN2D, GRIN3A, GRIN3B, GRIP1, GRN, GSK3B, HFE, HIF1A, HMGCL, HMGCR, HMOX1, HNRNPA2B1, HNRNPAB, HNRNPU, HOMER1, HPX, HRG, HRH1, HSD11B1, HSPA5, HSPA6, HSPA9, HSPG2, HTR1A, HTR2A, HTR2B, HTR2C, HTR3A, HTR6, HTR7, HTRA1, HTRA2, HTT, ICAM1, ICAM3, IDE, IGF1, IGF2, IGFBP2, IGFBP3, IGFBP6, IGSF8, IL10, IL12B, IL1A, IL1B, IL4, IL6, IL6R, ILKAP, INS, INSR, IREB2, JUN, KAZN, KCNC4, KCNH2, KCNH7, KCNN3, KCNQ1, KHDRBS1, KIT, KLF3, KNG1, KRAS, LARP4, LDLR, LDLRAP1, LEP, LGALS1, LGALS3, LIPA, LPL, LRAT, LRP1, LRP10, LRP1B, LRP3, LRP4, LRP6, LRP8, LRPAP1, LSS, LY6E, MACROD1, MAG, MAOA, MAOB, MAP2, MAPK10, MAPK8, MAPK8IP1, MAPK9, MAPT, MEF2C, MEGF10, MELTF, MEOX2, MFGE8, MFN1, MFN2, MME, MMP1, MMP2, MMP9, MOG, MPO, MRC1, MS4A4A, MS4A6A, MT-CO1, MT-CO2, MT-CO3, MT-ND1, MT3, MTHFR, MTNR1A, MTOR, MTR, MTRR, MVK, MYBPC2, MYC, MYH11, MYOCD, NAE1, NAV1, NAV3, NBAS, NCSTN, NEFH, NEFL, NFATC2, NFATC3, NFATC4, NFE2L2, NFKB2, NGF, NGFR, NMNAT3, NMT2, NNT, NOM1, NOS1, NOS2, NOS3, NOTCH1, NOTCH4, NPDC1, NPY, NQO1, NQO2, NR3C1, NR3C2, NRGN, NRXN1, NTRK1, NTRK2, NTRK3, OGN, OGT, OLR1, OPA1, OPRD1, OPRM1, OSBPL10, PACS2, PAK1, PAK3, PANK2, PARP15, PAWR, PCNA, PDE3A, PDE3B, PDIA3, PDK1, PENK, PGF, PGR, PHF1, PHLPP2, PHYHD1, PICALM, PIK3IP1, PIK3R1, PLA2G2A, PLAT, PLAU, PLCG2, PLD3, PLK2, PLPPR4, PLTP, POLB, PON1, PON2, PPARA, PPARG, PPP3CA, PPTC7, PRDX1, PRDX6, PREX1, PRKACA, PRKACB, PRKAR2A, PRKAR2B, PRKCA, PRKCB, PRKCD, PRKCE, PRKCZ, PRKDC, PRKN, PRNP, PROS1, PSAP, PSEN1, PSEN2, PTDSS1, PTEN, PTGER4, PTGS1, PTGS2, PTPN5, PTPRE, PTPRZ1, PUM1, QPCT, RAB14, RAB6A, RACK1, RANBP9, RCAN1, RCC1, REG1A, RELA, RELN, RET, RIMS1, ROCK2, RTN3, RTN4R, RUNX3, RXRB, RYR2, S100A9, SCARB1, SCD, SCG5, SCN1A, SCN1B, SCN5A, SDC1, SELENBP1, SELP, SERPINA1, SERPINC1, SERPINE1, SERPINE2, SH2D2A, SH3GL2, SIGMAR1, SIRT1, SLC16A3, SLC1A2, SLC1A3, SLC25A38, SLC2A1, SLC2A2, SLC30A3, SLC52A2, SLC5A7, SLC6A2, SLC6A3, SLC6A4, SLC6A6, SLC7A2, SLC9A6, SLCO2A1, SMPD1, SNAP91, SNCA, SNCAIP, SNRNP70, SOAT1, SOD1, SORL1, SORT1, SOX2, SPARC, SPON1, SPTLC1, SPTLC2, SQSTM1, SREBF1, SREBF2, SRF, SRPK2, STAR, STAT3, STIM2, STIP1, STRN3, STUB1, STX2, STXBP1, STXBP5, SV2A, SYNJ1, SYP, SYVN1, TAF13, TAGLN, TARDBP, TBK1, TF, TFCP2, TFRC, TGFBR2, TGFBR3, TGM1, TGM2, THY1, TIMP1, TIMP3, TLR4, TMEM200C, TNF, TOM1, TP53, TP73, TPH1, TRAM2, TREM2, TRIM7, TRIO, TSHZ1, TSHZ2, TSHZ3, TSPO, TTR, TUBA4A, TUBA8, TUBB, TYROBP, UBB, UBQLN1, UBXN4, UNC13C, UNG, VCP, VDAC3, VDR, VEGFA, VIM, VLDLR, WASF1, WDFY3, WDR7, XIAP, XPO7, ZC3HAV1L, ZNF214, ZNF215, ZNF280B, ZNF599, ZNF660, ZNF7, ZNF784

Column: 41467_2022_33140_MOESM7_ESM.xlsx-322320_3_data_set_6842451_rh6lh-amyotrophic_lateral_sclerosis
Caption: Based on manually curated information in the Ingenuity Pathway Analysis (IPA) database (Supplementary Data **4**)  Supplementary Data 4
Genes (255): ABAT, ABCA8, ACTC1, ACTN3, ADAMTS1, ADIRF, ADRA1A, ADRA1B, ADRA1D, ADRA2A, ADRA2B, ADRA2C, ADRB1, ADRB2, AIFM1, AKAP11, ALDH5A1, ALS2, AMPD3, ANXA1, ANXA5, APOE, APP, ARPP21, ARSG, ATF3, ATXN1, BAD, BAX, BCL2, BCL2L1, C5, C9orf72, CAPN2, CASP1, CASP3, CASP8, CCNG2, CCS, CCT2, CD36, CDC42EP3, CDKN1A, CELF2, CHGB, CHMP2B, CHRM1, CHRM2, CHRM3, CHRM4, CHRM5, CHRNA1, CHRNA4, CHRNB1, CHRND, CLU, CNTF, COL1A1, COL1A2, COL3A1, CPT1A, CYP26B1, DAB1, DMPK, DPP6, DRD1, DRD2, DRD3, DRD4, DRD5, EIF4A1, ELN, ERBB4, ETS2, EZR, FABP3, FADD, FADS3, FAM149A, FAS, FASN, FBLN1, FBP2, FGFR3, FHDC1, FHL3, FIG4, FMN2, FOXF2, FOXO1, FUCA1, FUS, GABRA1, GABRA2, GABRA3, GABRA4, GABRA5, GABRA6, GABRB1, GABRB2, GABRB3, GABRD, GABRE, GABRG2, GABRP, GAD2, GADD45A, GATM, GEMIN2, GFAP, GPNMB, GRIN1, GRIN2A, GRIN2B, GRIN2C, GRIN2D, GRIN3A, GRIN3B, GRN, HDAC4, HMGCR, HPRT1, HRH1, HRK, HTR1A, HTR2A, HTR2C, HTR3A, HTR6, IGF1, IGF1R, IL10, IL1B, IL6, INA, ITPR2, KCNH2, KCNH7, KCNQ1, KIAA0040, KIF5A, KIT, LDLR, LMOD1, LPL, LUM, MAGED1, MAPK1, MN1, MOG, MTR, MYF6, MYH3, MYH8, MYL5, MYOG, NEFH, NEFL, NEFM, NEK1, NFIL3, NGFR, NNMT, NOS1, NOS2, NRXN1, NXPH1, OPRD1, OPTN, PAWR, PDE4B, PDGFC, PFKP, PGAM2, PGR, PON1, PPARGC1B, PRKAR1A, PRNP, PRPH, PSAP, PTGS2, PVALB, RBFOX1, RHOA, RHOB, RNF14, RNF6, RRAD, RTN4, RYR3, S100A13, S100A4, S100A6, SCN10A, SCN11A, SCN1A, SCN1B, SCN2A, SCN2B, SCN3A, SCN3B, SCN4A, SCN4B, SCN5A, SCN7A, SCN8A, SCN9A, SETX, SHROOM3, SIGMAR1, SLC1A1, SLC1A2, SLC1A3, SLC1A4, SLC1A6, SLC1A7, SLC6A4, SLC7A6, SOD1, SOX4, SOX9, SPAM1, SPARC, SPG11, SQSTM1, SREBF1, SREBF2, SUSD1, TARDBP, TBK1, TF, TFRC, TIMP1, TNNC1, TP53, TRIM27, TRPM7, TSPAN8, TSPO, TUBA4A, UBQLN2, UPF1, UPF3A, UPF3B, VAMP1, VAPB, VCP, VIM, VLDLR, WWTR1, XIAP, ZFP36L1, ZFP36L2, ZFP64

Column: 41467_2022_33140_MOESM7_ESM.xlsx-322320_3_data_set_6842451_rh6lh-autism_spectrum_disorder_or_intellectual_disability
Caption: Based on manually curated information in the Ingenuity Pathway Analysis (IPA) database (Supplementary Data **4**)  Supplementary Data 4
Genes (719): ABAT, ABCA4, ABCD1, ABCD2, ABCG4, ABLIM2, ACBD6, ACHE, ACP6, ACSL4, ACSL5, ACTL6B, ADGRL2, ADK, ADNP, ADRA1A, ADRA1B, ADRA1D, ADRA2A, ADRA2B, ADRA2C, ADRB1, ADRB2, AFF2, AFG2A, AGFG1, AHDC1, AHI1, AHSG, AKT1, ALDH18A1, ALDH1A3, ALDH5A1, AMOT, AMPD1, ANK1, ANK3, ANKRD11, ANKRD35, ANXA2, ANXA5, AP1S2, AP3B2, AP4E1, AP4M1, APBA2, APP, AQP4, ARG1, ARHGEF10L, ARHGEF11, ARHGEF6, ARHGEF7, ARID1A, ARID1B, ARID2, ARL14EP, ARX, ASCC3, ASCL1, ASH1L, ATG7, ATN1, ATP1A1, ATP6AP2, ATP6V1A, ATP6V1B2, ATP7A, ATP8A2, ATRX, AUTS2, B3GALNT2, B4GAT1, BBS7, BCAP31, BCAS3, BCL11A, BCL11B, BCL2, BCL9, BPTF, BRWD1, BRWD3, C12orf57, C3, C5, CA8, CACNA1G, CACNA1H, CACNB2, CACNG2, CADM3, CADPS, CADPS2, CALY, CAMK1G, CAMK2A, CAMK2B, CAMK2G, CAMTA1, CAPN10, CASK, CASP2, CBLN2, CC2D1A, CC2D2A, CCDC136, CCDC22, CCL20, CCL25, CCNA2, CD160, CD96, CD99, CDC42BPA, CDC45, CDH11, CDH15, CDH6, CDK10, CDK13, CDKL5, CENPE, CHAMP1, CHD1, CHD1L, CHD3, CHD8, CHKB, CHRM1, CHRM2, CHRM3, CHRM4, CHRM5, CHRNA4, CHSY1, CIC, CKAP2L, CLCN4, CLIC2, CLTC, CNKSR1, CNKSR2, CNNM2, CNTNAP1, CNTNAP2, COG6, COL12A1, COL1A1, COL9A1, COMT, COQ5, CORO2A, CPLX2, CRADD, CREBBP, CSNK2B, CTCF, CTDP1, CTNNA2, CTNNB1, CUL4B, CUL7, CYFIP1, DAG1, DCAF17, DCAF6, DCC, DCX, DDX3X, DEAF1, DGCR8, DIP2B, DLAT, DLD, DLG3, DLG4, DMD, DNMT3A, DNMT3B, DOCK3, DPF2, DPP6, DRD1, DRD2, DRD3, DRD4, DRD5, DSP, DYNC1H1, DYRK1A, EBF3, EDC3, EDN1, EED, EEF1A2, EFTUD2, EHBP1, EHMT1, ELOVL4, ELP2, EMC1, EMP3, EN2, ENO2, ENTPD1, ENTPD5, EP300, EPB41L1, ERBB2, ERCC2, ERCC3, ERCC6, ERLIN2, FASN, FBXL3, FBXO11, FBXO31, FERRY3, FGD1, FGFR1, FGFR2, FKBP1A, FKRP, FKTN, FLNA, FMN2, FMNL2, FMO5, FMR1, FOXG1, FOXN1, FRMPD4, FRY, FTSJ1, GABBR1, GABBR2, GABRA1, GABRA2, GABRA3, GABRA4, GABRA5, GABRA6, GABRB1, GABRB2, GABRB3, GABRD, GABRE, GABRG2, GABRP, GAD2, GALR1, GATAD2B, GATM, GCH1, GCM2, GDI1, GJA5, GLO1, GLS2, GMPPA, GMPPB, GNB1, GNB5, GPC1, GPT2, GRIA1, GRIA3, GRIA4, GRIK2, GRIN1, GRIN2A, GRIN2B, GRIN2C, GRIN2D, GRIN3A, GRIN3B, GTF2E2, GTF2H5, GTPBP2, GYG1, HCFC1, HDAC4, HEPACAM, HERC1, HERC2, HIVEP2, HJV, HNMT, HNRNPH2, HNRNPK, HNRNPU, HPRT1, HRH1, HSD17B10, HTR1A, HTR2A, HTR2B, HTR2C, HTR3A, HTR3B, HTR4, HTR6, HTR7, HUWE1, HYCC1, IFITM1, IGFBP7, IL18, IL18R1, IL1RAPL1, IL37, IMPA1, IMPG1, INF2, INPP4A, INPP5E, IQSEC2, IRX5, ITPR1, KANSL1, KAT6A, KAT6B, KCNH1, KCNJ6, KCNK9, KCNQ2, KCNQ5, KCNS1, KCNS2, KCTD19, KDM5A, KDM5B, KDM5C, KDM6A, KDSR, KHDC3L, KIAA0513, KIDINS220, KIF1A, KIF2A, KIF5C, KIRREL3, KLHL15, KMT2B, KMT5B, KPTN, L1CAM, L2HGDH, LAMA1, LAMB3, LARGE1, LARP7, LAS1L, LATS1, LDHD, LGALS3, LINGO1, LINS1, LIX1L, LMAN2L, LMBRD1, LPIN2, LRFN2, LRP10, LUZP1, MAF, MAN1B1, MAOA, MAP2K1, MAP2K5, MAP3K9, MATK, MBD5, MBOAT7, MCL1, MECP2, MED12, MED13L, MED23, MED25, MEF2C, MEIS2, MET, METTL23, MGST1, MID2, MMP20, MPLKIP, MROH6, MSL3, MSN, MTNR1A, MTO1, MTOR, MTR, MYBBP1A, MYO6, MYT1L, NAA15, NALCN, NANS, NCALD, NDN, NDST1, NEFL, NETO1, NEXMIF, NF1, NFIB, NIPA2, NLGN1, NLGN3, NONO, NOS1, NR3C2, NRCAM, NRP2, NRXN3, NSDHL, NSUN2, NSUN6, NUDT17, OBSL1, OCA2, OGT, OPA1, OPHN1, OPRD1, OPRK1, OPRM1, OTUD6B, OXTR, PACS1, PAH, PAK1, PAK3, PAX6, PCDH9, PCGF2, PDHA1, PDHB, PDHX, PDIA3, PDZK1, PECAM1, PELI3, PEX11B, PEX6, PGAP1, PGAP2, PGAP3, PHF6, PHIP, PI4KA, PIAS3, PIGB, PIGG, PIGL, PIGN, PIGO, PIGV, PIGW, PIH1D2, PMM2, PNPLA6, POGZ, POLA1, POLR3C, POMGNT1, POMGNT2, POMK, POMT1, POMT2, PON1, PPM1D, PPP2CA, PPP2R1A, PPP2R5D, PPP3CA, PQBP1, PREP, PRICKLE1, PRKAB2, PRKCG, PRKRA, PRMT7, PRSS12, PTAR1, PTCHD1, PTEN, PTGR3, PTH2R, PTTG1IP, PURA, PUS3, PUS7, PYCR1, QRICH1, RAB18, RAB39B, RAB3GAP1, RAB3GAP2, RAB40AL, RABL6, RAC1, RARS2, RBBP8, RBFOX1, RBM8A, RERE, RIMS1, RLIM, RNF113A, RNF115, RNF125, RNF135, RNF14, ROGDI, RORA, RPGRIP1L, RPN2, RPS6KA3, RSPRY1, RSRC1, RTN4IP1, RTN4R, RTTN, RUSC2, RXYLT1, RYR1, RYR2, SATB2, SBF1, SCAMP5, SCAPER, SCARA3, SCARF2, SCN10A, SCN11A, SCN1A, SCN1B, SCN2A, SCN2B, SCN3A, SCN3B, SCN4A, SCN4B, SCN5A, SCN7A, SCN8A, SCN9A, SCRIB, SCTR, SEMA3C, SERPINA1, SERPINB7, SERPIND1, SERPINE1, SETBP1, SETD2, SETD5, SHANK2, SHANK3, SHROOM4, SIGMAR1, SIN3A, SKI, SLC12A1, SLC12A2, SLC12A4, SLC12A5, SLC16A2, SLC17A5, SLC17A6, SLC1A1, SLC1A2, SLC1A3, SLC1A4, SLC1A6, SLC1A7, SLC25A16, SLC2A1, SLC30A9, SLC39A1, SLC45A1, SLC6A17, SLC6A2, SLC6A3, SLC6A4, SLC6A7, SLC9A6, SLC9A7, SLC9A9, SMAD1, SMAD4, SMARCA2, SMARCA4, SMARCB1, SMARCC2, SMCHD1, SMS, SMYD3, SNAP25, SOBP, SOCS6, SON, SORBS1, SORT1, SOX11, SOX4, SOX5, SPAST, SPRYD3, SRD5A3, SRGN, SRPX2, ST3GAL3, STAG1, STAG2, STK25, STXBP1, SURF1, SYN1, SYNE1, SYNGAP1, SYP, TAF13, TAF2, TAF6, TANGO2, TAP1, TBC1D20, TBC1D7, TBL1XR1, TBR1, TBX1, TCF4, TCF7L2, TECPR2, TECR, TFAP2A, TGIF1, TH, THAP11, THOC2, THOC6, TIMP1, TMCO1, TMEM268, TMEM67, TMEM94, TMLHE, TNF, TNFRSF11A, TNIK, TOP2B, TRAF3, TRAF3IP2, TRAPPC6B, TRAPPC9, TRIM68, TRIO, TRIP12, TRMT1, TSC1, TSC2, TSHZ1, TSPO, TTI2, TUBB, TUBB2A, TUBB2B, TUBGCP5, TUSC3, TXNL4A, TYMS, UBE3A, UBE3B, UBN2, UFSP2, UHMK1, UPF3B, USP27X, USP9X, VAMP5, VLDLR, VRK1, WAC, WARS2, WASHC4, WDR26, WDR45, WDR45B, WDR62, WDR81, WDR93, WT1, XRCC3, YAP1, YY1, ZBTB11, ZBTB16, ZBTB18, ZBTB20, ZBTB24, ZC3H14, ZC4H2, ZDHHC15, ZDHHC9, ZEB2, ZFP30, ZFTRAF1, ZMYND11, ZNF385D, ZNF41, ZNF599, ZNF711, ZNF81
